Paper: PMC11540160
Gene lists read by software from the paper's tables and supplementary files (Rummagene). Names were converted to human gene symbols, whatever the organism studied; row order is not kept.

Column: pbae026_supplemental_file.docx-5-Gene
Genes (7): NDP DCLK1 ACTR3B CHRNA5 ESM1 FAM216B PPARGC1B
